Paper: PMC5673922
Source: Rummagene, which extracts columns of genes from supplementary tables. Genes are given as human symbols even where the study used another organism, and not in the table's order.

Column: CAM4-6-2646-s004.xlsx-Sheet1-Unnamed_1
Caption: genes by <0.5 fold compared with that in untreated cells (Tables S2 and Table **S3**)  Table S3. Upregulated genes after afuresertib treatment in MPM cell lines  Click here for additional data file
Genes (223): ABCC3, ABTB1, ACAT2, ACLY, ACSF2, ACSL5, ACSS2, ADAMTS10, ADAMTS13, AKR1B15, AKR1C1, AKR1C3, ALDH3B1, ALDH6A1, ALDOC, ANG, ANXA9, ARHGAP27, ATOSA, ATOSB, ATP6V1G2, BBC3, BBS2, BEST4, BFSP1, BMF, BORCS6, C17orf107, C1R, C1S, CA11, CACNG6, CALCOCO1, CARD16, CASP1, CATSPER1, CBLN3, CDK19, CDKN1C, CEACAM1, CFAP57, CITED4, CLIC3, CLIP3, CPAMD8, CPE, CREBRF, CRTC1, CTF1, CTSF, CTSH, CTSK, CTSO, CUL7, CYB5D2, CYP1B1, DBP, DHRS3, DLX4, DMTN, DNAAF11, DUSP6, ECH1, ERG28, EXD3, FADS2, FAM117A, FAM167A, FAM229A, FBLN1, FBXO2, FBXO25, FBXO27, FBXO32, FDFT1, FDPS, FNDC11, GBP2, GBP4, GBP5, GOLGB1, GPNMB, GRN, GSTZ1, H2AC6, HAPLN3, HBP1, HDAC5, HERC5, HEXD, HMGCL, HMGCR, HMGCS1, HOOK2, HPSE, HRK, HSD17B7, HSD17B8, HTR2B, ICA1, IDI1, IFIT2, IFIT3, IFITM1, IFT140, ING4, INSR, IQSEC2, IRS2, ITGB4, JMY, JRK, JUP, KIT, KLHL24, KLHL35, KRT86, LETMD1, LIPH, LLGL2, LMNTD2, LPIN1, LRP1, LRRC56, LRRC75B, LSS, LYRM9, MDGA1, MINDY1, MMAB, MSMO1, MST1, MT1X, MTHFR, MVD, MXD4, NDRG4, NEU1, NUPR1, OCEL1, OPLAH, PACS2, PAOX, PAPPA, PCK2, PCMTD2, PCNX2, PCSK4, PCYT2, PDCD4, PDE5A, PDK2, PGPEP1, PI4K2A, PIGZ, PINK1, PLAAT4, PLCD1, PLSCR4, PNPLA2, PNPLA7, PNRC1, POLD4, PPARA, PPP1R3B, PRR36, PRSS8, PRUNE2, PRXL2A, PSG3, RAB26, RASA4, RIBC1, RIMBP3, RPS6KA2, RTL5, RTP4, S1PR4, SCG5, SH3PXD2A, SH3YL1, SLC13A3, SLC16A5, SLC27A1, SLC29A3, SLC35E2B, SMIM1, SMIM14, SMPDL3A, SNX29, SPACA9, SPON2, ST8SIA1, STAT2, STING1, STON1, SULT1A2, TAMALIN, TCEA2, TDRKH, THBS3, TM7SF2, TMEM150A, TMEM170B, TNFRSF14, TNXB, TPP1, TRAPPC6A, TRIM4, TSC22D3, TSPAN10, TSPAN8, TTLL1, WBP1, WDR45, WIPI1, YPEL3, YPEL5, ZCCHC24, ZNF425, ZNF581, ZNF862, ZSWIM4

Column: CAM4-6-2646-s003.xlsx-Sheet1-Unnamed_1
Caption: expression of 219 genes by <0.5 fold compared with that in untreated cells (Tables **S2**)  Table S2. Downregulated genes after afuresertib treatment in MPM cell lines  Click here for additional data file
Genes (192): ABCA1, AEN, ANKRD22, ANLN, ASF1B, ATAD2, ATAD3A, ATAD3B, AUNIP, BARD1, BCCIP, BEND3, BHMT, BLM, BORCS8, BRIX1, C4orf46, CAPN15, CCNA2, CCNE2, CDC20, CDC25A, CDC45, CDC7, CDCA2, CDCA7, CDCA8, CDK1, CDK2, CENPK, CENPL, CENPO, CEP55, CES4A, CHAC2, CHAF1B, CHORDC1, CHRNA5, CLSPN, CMC2, CTPS1, CYCS, DAW1, DDIAS, DDX21, DHFR, DIAPH3, DNASE1, DONSON, DSCC1, DTL, E2F1, EIF2B3, EIF4E, ERCC6L, ESCO2, EXO1, FAM111B, FARSB, FBXO5, FEN1, FGF1, FIRRM, GABPB1, GINS1, GINS2, GINS4, GPATCH4, H1-3, H1-5, H2AC14, H2AC16, H2AC17, H2AC20, H3C10, H3C11, H3C12, H3C15, H3C2, H3C4, H3C7, H3C8, H4C13, H4C3, H4C4, HAUS2, HELLS, HNRNPAB, HSPA4L, IGFBP3, INF2, JADE1, JPT1, KCNH5, KIF20B, KIF23, KRTAP19-5, LETM1, LMNB2, LRRC42, LYAR, LYNX1, MAD2L1, MCM10, MCM4, MCM6, MELK, MICAL3, MIX23, MMS22L, MRTO4, MTFR2, NCAPG, NOC3L, NOL11, NOLC1, NOP16, ODC1, ORC1, ORC6, PARPBP, PBK, PDSS1, PDXP, PIGW, PKMYT1, PLA2G4A, PLAA, PLK4, PNO1, PNPT1, POLA2, POLE2, POLQ, POLR3G, POLR3K, POP1, PPID, PSMC3IP, PTX3, RAD18, RAD51, RAD51AP1, RAD54B, RAD54L, RELT, RFC3, RGS4, RIBC2, RRM2, RRP15, RRP7A, SACK1D, SCAF11, SCLY, SERPINE1, SGO1, SHCBP1, SKP2, SLC19A1, SLC25A10, SLC29A1, SLC39A10, SNRNP40, SPC25, SRSF7, SSX2IP, TEDC2, TES, TEX30, TFAM, TIMM21, TIMM8A, TIPIN, TMEM138, TMEM201, TMPO, TOMM40, TRIM46, TRIP13, UCK2, UHRF1, URB2, VRK1, WDHD1, WDR62, WDR77, XRCC2, XRCC3, ZNF316, ZWILCH, ZWINT
